Paper: PMC8655861
Source: Rummagene, which extracts columns of genes from supplementary tables. Genes are given as human symbols even where the study used another organism, and not in the table's order.

Column: fcell-09-757184.nxml--Genes
Caption: present study. The 31 core ARGs involved in the further analysis are described in **Table 1**  Autophagy-related genes and their function in autophagyHumanATG2A/BATG3ATG4A-DATG5BECN1ATG7MAP1LC3A/B/C; GABARAP; GABARAP L1–3ATG9A/BATG10ATG12ATG13ATG14ATG16L1/L2ATG101ULK1/2RB1CC1WIPI1/2
Genes (10): ATG10, ATG101, ATG12, ATG13, ATG14, ATG3, ATG5, ATG7, BECN1, RB1CC1
